Paper: PMC3973693
Source: Rummagene, which extracts columns of genes from supplementary tables. Genes are given as human symbols even where the study used another organism, and not in the table's order.

Column: pone.0093433.pdf-0-Gene
Genes (9): ICAM1, MC4R, MC3R, GAPDH, MC5R, NOS1, MC1R, NOS3, TNF
